Paper: PMC8558420
Source: Rummagene, which extracts columns of genes from supplementary tables. Genes are given as human symbols even where the study used another organism, and not in the table's order.

Column: DataSheet_1.csv--Unnamed_0
Caption: autophagy, and β-catenin signaling were obtained by retrieving previous literature and are provided in **Supplementary Table S1**  Click here for additional data file
Genes (798): ABCG1 ABI3 ACAP1 ACE ACP2 ACRBP ACSL5 ACY3 ADA2 ADAM28 ADAM8 ADAMDEC1 ADAP2 ADGRE1 ADGRG5 AGAP2 AIF1 AIM2 AKAP5 AKNA ALDH2 ALOX5 ALOX5AP AMPD3 ANKRD22 ANO9 ANXA2R AOAH APBB1IP APOBEC3A APOBEC3D APOBEC3G APOBEC3H APOBR APOL1 APOL2 APOL3 APOL4 APOL6 AQP9 ARHGAP25 ARHGAP27 ARHGAP30 ARHGAP4 ARHGAP45 ARHGAP9 ARHGDIB ARID5A ARL11 ARMH1 ARRB2 ASCL2 ASGR1 ASGR2 ATF5 ATP2A3 B2M BASP1 BATF BATF2 BCL11B BCL3 BIN2 BIRC3 BLNK BST2 BTK BTLA BTN3A1 BTN3A3 C11orf21 C16orf54 C19orf38 C1QA C1QB C1QC C1R C1S C1orf162 C1orf54 C2 C3 C3AR1 C5AR1 CALHM6 CAMK1D CARD11 CARD9 CARMIL2 CASP10 CASS4 CBFA2T3 CCDC69 CCDC88B CCDC88C CCL19 CCL2 CCL3 CCL3L1 CCL4 CCL4L2 CCL5 CCL7 CCL8 CCND2 CCR1 CCR2 CCR4 CCR5 CCR7 CCR8 CCRL2 CD101 CD14 CD163 CD180 CD19 CD1D CD2 CD200R1 CD209 CD226 CD244 CD247 CD27 CD274 CD28 CD300A CD300C CD300E CD300LB CD300LF CD33 CD37 CD38 CD3D CD3E CD3G CD4 CD40 CD40LG CD48 CD5 CD52 CD53 CD6 CD68 CD69 CD7 CD70 CD72 CD74 CD79A CD80 CD84 CD86 CD8A CD8B CD96 CEACAM21 CEACAM4 CEBPA CFB CFP CHST15 CIITA CIMAP1B CLEC10A CLEC12A CLEC2D CLEC4A CLEC4E CLEC7A CLIC2 CLIC5 CMKLR1 CMPK2 CORO1A COXFA4L3 CR1 CRIP1 CRTAM CRYBB1 CSF1 CSF1R CSF2RB CSF3R CST7 CTLA4 CTSC CTSS CTSW CXCL10 CXCL11 CXCL12 CXCL13 CXCL16 CXCL9 CXCR3 CXCR4 CXCR6 CYBA CYBB CYRIA CYSLTR1 CYTH4 CYTIP DAPK2 DAPP1 DEF6 DENND1C DENND2D DENND3 DERL3 DHRS9 DHX58 DNAJC5B DOCK2 DOCK8 DOK2 DOK3 DPEP2 DPYD DRAM1 DTX3L DUSP2 DYSF EAF2 EBI3 ECEL1 EFHD2 ELAPOR1 ELMO1 EOMES EPHB2 EPSTI1 ERFL ETV7 EVI2B EVL EXOC3L4 FASLG FBP1 FBXO6 FCER1G FCGR1A FCGR3A FCHO1 FCN1 FCRL3 FCRL5 FCRL6 FERMT3 FGD2 FGD3 FGL2 FGR FLI1 FLT3 FLT3LG FLVCR2 FMNL1 FOLR2 FOXP3 FPR1 FPR3 FTL FUT7 FYB1 GAB3 GADD45B GADD45G GALM GAPT GATA3 GBP1 GBP2 GBP3 GBP4 GBP5 GCH1 GCNT1 GCSAM GFI1 GGTA1 GHRL GIMAP1 GIMAP2 GIMAP4 GIMAP5 GIMAP6 GIMAP7 GIMAP8 GLIPR2 GLRX GMFG GMIP GNA15 GNGT2 GNLY GPBAR1 GPR132 GPR141 GPR171 GPR174 GPR18 GPR183 GPR35 GPR65 GPR68 GPR84 GZMA GZMB GZMH GZMK GZMM HAAO HAMP HAPLN3 HAVCR2 HCK HCLS1 HCST HFE HK3 HLA-A HLA-B HLA-C HLA-DMA HLA-DMB HLA-DOA HLA-DOB HLA-DPA1 HLA-DPB1 HLA-DQA1 HLA-DQA2 HLA-DQB1 HLA-DQB2 HLA-DRA HLA-DRB1 HLA-DRB5 HLA-E HLA-F HMOX1 HS3ST3B1 HSD11B1 HSH2D HTRA4 HVCN1 ICAM1 ICAM2 ICAM3 ICOS IDO1 IFI27 IFI30 IFI35 IFI44L IFIH1 IFIT2 IFIT3 IFITM1 IFNG IGFLR1 IGL IGLL5 IGSF6 IKZF1 IKZF3 IL10 IL10RA IL12RB1 IL15 IL15RA IL18 IL18BP IL18R1 IL18RAP IL21R IL2RA IL2RB IL2RG IL32 IL4I1 IL7R INPP5D INSL3 IPCEF1 IRAG2 IRF1 IRF2 IRF5 IRF7 IRF8 IRF9 ISG15 ITGAD ITGAL ITGAM ITGAX ITGB2 ITGB7 ITK ITM2A JAK3 JAKMIP1 JAML JCHAIN JSRP1 KCNA3 KCNK13 KCNMB1 KIR2DL4 KLHDC7B KLHL6 KLRB1 KLRC2 KLRD1 KLRK1 KMO LAG3 LAIR1 LAIR2 LAMP3 LAP3 LAPTM5 LAT2 LAX1 LCK LCP1 LCP2 LGALS2 LGALS9 LGMN LILRA1 LILRA2 LILRA4 LILRA5 LILRA6 LILRB1 LILRB2 LILRB3 LILRB4 LILRB5 LIMD2 LIPM LMO2 LOC102724971 LPAR5 LRRC25 LSP1 LST1 LTA LTB LY75 LY86 LY9 LYL1 LYN LYZ MAFB MAN1A1 MAP3K8 MAP4K1 MAPK13 MARCHF1 MARCO MATK MCUB MEI1 MFNG MILR1 MLKL MMP25 MNDA MPEG1 MPP1 MRC1 MS4A1 MS4A14 MS4A4A MS4A6A MS4A7 MSR1 MYO1F MYO1G MYO7A MZB1 NAGK NCF1 NCF2 NCF4 NCKAP1L NCOR2 NCR1 NCR3 NEURL3 NFAM1 NFKB2 NFKBIA NKG7 NLRC3 NLRC4 NLRC5 NLRP3 NMI NOD2 NR1H3 NUAK2 NUGGC OAS1 OAS2 OAS3 OASL OR2I1 OSCAR OTULINL OXER1 P2RX1 P2RY10 P2RY13 P2RY14 P2RY6 P2RY8 PACSIN1 PAOX PARP12 PARP14 PARP15 PARP9 PARVG PATL2 PCED1B PDCD1 PDCD1LG2 PEAK3 PHF11 PIK3AP1 PIK3CG PIK3R5 PIK3R6 PILRA PIM1 PIM2 PIPOX PLA2G2D PLA2G7 PLAAT4 PLAC8 PLCB2 PLD4 PLEK PLEKHO1 PNOC POU2AF1 POU2F2 PPP1R16B PRAM1 PRDM1 PRDM8 PRF1 PRKCB PRKCQ PRR5L PSD4 PSMB10 PSMB8 PSMB9 PSME1 PSME2 PSTPIP1 PSTPIP2 PTAFR PTGER2 PTGER4 PTK2B PTPN22 PTPN6 PTPN7 PTPRC PTPRN2 PTPRO PYHIN1 RAB20 RAB37 RAC2 RARRES1 RASAL3 RASGEF1B RASGRP1 RASGRP2 RASGRP4 RASSF4 RASSF5 RBM47 RBP5 RCSD1 REC8 RELB RGL4 RGS18 RGS19 RHOF RHOG RHOH RILPL2 RIPK3 RNASE2 RNASE6 RNASET2 RNF213 RSAD2 RSPO3 RTN1 S1PR4 SAMD9L SAMHD1 SAMSN1 SASH3 SCARF1 SCIMP SECTM1 SELL SELPLG SEMA4A SEMA4D SEPTIN1 SEPTIN6 SERPINA1 SERPINB9 SERPING1 SH2D1A SH2D1B SH2D2A SH2D3C SHISAL2A SIDT1 SIGLEC1 SIGLEC10 SIGLEC11 SIGLEC14 SIGLEC16 SIGLEC7 SIGLEC8 SIGLEC9 SIRPB1 SIRPB2 SIRPG SIT1 SKAP1 SLA SLA2 SLAMF1 SLAMF6 SLAMF7 SLAMF8 SLC15A3 SLC1A3 SLC25A3 SLC27A2 SLC29A3 SLC2A5 SLC2A6 SLC31A2 SLC43A2 SLC7A7 SLC8A1 SLC9A9 SLCO2B1 SLFN12L SMCO4 SNAI3 SNX20 SOCS1 SOD2 SOWAHD SP110 SP140 SPI1 SPIB SPN SPNS3 SPOCK2 SQOR SRGN ST8SIA4 STAB1 STAC3 STAP1 STAT1 STAT4 STX11 SUCNR1 SUSD3 SYK SYTL3 TAGAP TAP1 TAP2 TAPBP TAPBPL TASL TBC1D10C TBX21 TBXAS1 TCIRG1 TENT5C TESPA1 TFEC TGM2 THEMIS THEMIS2 TIFAB TIGIT TIMD4 TIPE2 TLDC2 TLR10 TLR2 TLR4 TLR7 TLR8 TM6SF1 TMC8 TMEM150B TMEM156 TMEM176A TMEM176B TMEM273 TMEM37 TMIGD2 TMIGD3 TMSB4X TNF TNFAIP2 TNFAIP8 TNFRSF13B TNFRSF17 TNFRSF18 TNFRSF1B TNFRSF4 TNFRSF8 TNFRSF9 TNFSF10 TNFSF13B TNFSF14 TNFSF8 TNNI2 TOR4A TOX TOX2 TRAF3IP3 TRAFD1 TRANK1 TRAT1 TREM2 TRIM14 TRIM21 TRIM22 TRIM69 TRPM2 TSPAN32 TTC24 TTC7A TYMP TYROBP UBA7 UBASH3A UBD UBE2L6 UCP2 UNC13D VAMP5 VAMP8 VAV1 VCAM1 VMO1 VNN2 VOPP1 VSIG4 VSIR WARS1 WAS WDFY4 WNT10A XAF1 XCL1 XCL2 XCR1 XIRP1 ZAP70 ZBED2 ZBP1 ZBTB32 ZC3H12D ZMYND15 ZNF683 ZNF831
